Paper: PMC6499328
Gene lists read by software from the paper's tables and supplementary files (Rummagene). Names were converted to human gene symbols, whatever the organism studied; row order is not kept.

Column: supp_gad.321968.118_Supplemental_Table_2.xlsx-Figure2C_supp_8cell_lines_log2c-Ensembl_gene_id; supp_gad.321968.118_Supplemental_Table_2.xlsx-Figure2C_supp_8cell_lines_log2c-Gene_name
Caption: Supplemental Material
Genes (296): ABHD14B, ABTB1, ACAP3, ADAM15, ADAM22, ADAMTS12, ADCYAP1R1, ADGRA1, ADGRL2, AFAP1, AGAP2, AGT, ALDH1A3, ALDH2, AMER2, AMOTL1, ANKH, ARAP3, ARHGAP33, ARHGEF9, ARK2C, ARRDC2, ARSI, ARVCF, ASCL1, ASIC4, ATCAY, ATP1A3, BAG2, BAIAP2L1, BCAN, BPGM, BRSK2, BTBD19, C2CD2, C3orf70, C7, CA14, CACNG5, CAMSAP3, CAPN5, CARMIL3, CASK, CCNG1, CCNO, CD55, CD70, CDK4, CDK5R1, CELF5, CEP126, CERCAM, CFAP263, CFAP300, CHL1, CHRNB2, CKB, CMBL, CNGA3, CNTFR, CNTNAP3, COL13A1, COL20A1, COL6A3, COL9A1, CRMP1, CRTAP, CSGALNACT1, CSRP1, CTSD, CTXND1, CYB561, DACT3, DCX, DGKA, DHRS3, DLGAP3, DLL3, DPP6, DRC9, DUSP1, DUSP26, ECM1, EDEM1, EFNA2, EHBP1L1, ELAVL2, ELAVL3, ELMO1, ENPP4, EPHB1, ERBB3, EVL, F11R, FAM181B, FAM221A, FAM222A, FAM78B, FAM81A, FAS, FAXDC2, FBN1, FBXL16, FBXL2, FDXR, FGFBP3, FLRT1, FURIN, FXYD6, GAB1, GAB2, GAD1, GJB1, GLB1L, GLCCI1, GLRA2, GNAO1, GNAZ, GNG4, GPR155, GPR17, GPR173, GPR37L1, GRIA2, GRIA3, GRID2, GRIK4, GSN, HEY2, HIC1, HIP1, HMMR, HOXA10, HOXA13, HSD17B8, HSPB8, IFITM2, IGFBP4, IGSF9B, IL18, IL1R1, IL4R, INHBB, ITGBL1, ITPKB, ITPR3, JPH4, KCND2, KCNG1, KCNJ9, KCNMA1, KCNQ2, KIAA1549, KIAA1755, KIAA1958, KIF21B, KIF5C, LAMA2, LANCL3, LGR5, LHFPL3, LINGO1, LMO4, LRP4, LRRC4B, LRRK1, LRRTM3, LTBP3, MACROH2A2, MAP3K1, MAPK8IP1, MAPT, MARCHF9, MAST1, MDH1B, MDM2, MGST1, MLKL, MOB3B, MTSS2, MYCN, MYH7, MYO1E, MYT1, NAAA, NCAN, NEU4, NEXMIF, NIBAN2, NIPAL3, NKAIN1, NKAIN4, NKD1, NOVA1, NPC2, NPR1, NR4A2, NRXN1, NRXN2, NT5DC3, NXPH1, OLFML3, ONECUT2, OSMR, PAQR9, PCDH10, PCDHB3, PCDHGB7, PERP, PIERCE1, PLSCR4, POLD4, PPP1R3B, PPP2R5B, PROX1, PSD4, PSRC1, PTGR1, PTPRN2, PTPRO, PTPRU, PYGB, RAB33A, RAP1GAP, RAP2A, RARB, RGS10, RPL22L1, RRAS, RRM2B, RUNDC3A, SALL3, SBK1, SEMA5A, SEMA6D, SEPTIN3, SEZ6L, SGMS2, SH3PXD2A, SH3TC1, SHC1, SHC3, SHD, SHISA7, SHISAL1, SIM2, SLC16A3, SLC18A1, SLC20A1, SLC2A12, SLC2A13, SLC6A1, SLITRK3, SNN, SNTB2, SNX10, SNX22, SOBP, SOCS4, SOD3, SOX8, SPINT1, SRPK3, SULF1, SVEP1, SYNJ2, SYP, TAFA5, TF, TGM2, TIPE3, TLCD3B, TLE2, TLR1, TLR6, TMEM145, TMEM151B, TPBG, TPPP, TRABD2A, TRIM24, TRIM9, TSPAN31, TSPAN33, TTC9B, UACA, UBL3, VAMP5, VANGL2, VEPH1, VGF, WSCD1, XPC, ZBTB38, ZNF703, ZNF711
